Paper: PMC11970405
Source: Rummagene, which extracts columns of genes from supplementary tables. Genes are given as human symbols even where the study used another organism, and not in the table's order.

Column: mmc2.xlsx-Sheet1-Sample_ID
Genes (82): PPP1R15A, ERRFI1, BRCA2, BCL2L2, BCL2, TAF1, RBM10, BTK, SPTA1, AR, PLCG2, AXIN1, PRKCI, ASXL1, AURKA, ATM, QKI, FLI1, SNCAIP, FAT1, KEL, LZTR1, MSH3, FAS, BRIP1, FRS2, HSD3B1, AXL, BAP1, ZBTB2, GABRA6, ARID2, GRM3, APC, MYB, BCL2L11, ARID1A, PRSS8, ARID1B, GATA4, TOP2A, BCOR, BRD4, PRKN, BLM, PIK3C2B, RANBP2, ARFRP1, B2M, ABL1, PRKDC, CARD11, BCL6, FNTB, CHD4, FOXO1, BRCA1, ZNF217, PREX2, BCL2L1, ABL2, ATR, AKT3, CHD2, MAGI2, AKT1, IRF2, BCORL1, ALK, ATRX, SLIT2, AURKB, ACVR1B, AMER1, AKT2, ARAF, GATA6, BCR, BARD1, BRAF, BTG1, INPP4B

Column: mmc2.xlsx-Sheet1-Gene_fusion_in_PTC
Genes (83): FGFR3, FGFR1, CDKN2A, FGF6, EPHA3, FGF19, EPCAM, DDR2, EWSR1, CREBBP, FGF14, CBL, CD79B, FGF10, EPHB1, CDH1, CTNNA1, CCND2, FGFR2, ERBB2, CCND3, FGF23, CCNE1, CDC73, FANCD2, FLT4, ETV5, EPHA7, CRKL, ERBB3, DNMT3A, FANCL, ERCC2, CBFB, CD274, ESR1, FANCC, FLT1, ERG, FH, EPHA5, FGF3, DOT1L, CCND1, CIC, ETV1, CHEK1, CDKN1A, FGF4, CDK4, CTNNB1, ERBB4, CDKN2B, CDKN1B, FANCF, DICER1, CD79A, CYLD, ETV6, FANCA, FOXL2, CDK12, DAXX, CRLF2, ETV4, FANCE, FLCN, CHEK2, CEBPA, EZH2, CSF1R, FLT3, CUL3, EGFR, CDK8, FGFR4, FANCG, CTCF, CDK6, CDKN2C, FBXW7, EP300, TENT5C

Column: mmc2.xlsx-Sheet1-Gene_fusion_in_tissue
Genes (83): KDR, NPM1, KDM6A, KIT, NOTCH1, NOTCH3, IDH1, H3-3A, GNA11, INHBA, MDM4, MPL, JAK3, MTOR, ADGRA2, MET, MSH6, MLH1, GATA2, GNAQ, MAP2K4, LRP1B, GATA3, FOXP1, GNA13, MSH2, KMT2D, MAP3K1, GRIN2A, NFKBIA, GNAS, JUN, IGF2, MCL1, KMT2C, MDM2, MUTYH, IDH2, MRE11, MITF, MAPK1, NSD1, JAK1, IKZF1, MAP2K1, KEAP1, MEF2B, HSP90AA1, LYN, HNF1A, MEN1, LMO1, HGF, MYCL, NFE2L2, KRAS, NTRK1, MYD88, KDM5A, KAT6A, IRF4, HRAS, KLHL6, MYC, GID4, GATA1, KMT2A, NRAS, IL7R, FUBP1, GSK3B, NF2, IGF1R, MYCN, MED12, MAP2K2, IKBKE, NOTCH2, NF1, JAK2, NKX2-1, KDM5C, IRS2

Column: mmc2.xlsx-Sheet1-Subtype
Genes (83): PIK3R1, NTRK2, NUP93, STK11, TNFRSF14, PDK1, TSC2, PIK3R2, STAG2, ROS1, WT1, TERT, SMARCA4, SUFU, PRKAR1A, SDHA, SOX10, ZNF703, TMPRSS2, STAT4, SMARCB1, STAT3, TET2, RAF1, POLE, SMAD4, XPO1, PTPRD, SOX2, RET, RICTOR, PDGFRA, TSHR, SDHB, SOX9, TNFAIP3, SMAD2, PIK3CG, RAD51, SRC, PIK3CA, RUNX1T1, PMS2, PRDM1, TGFBR2, RNF43, SDHC, RB1, PTCH1, PDCD1LG2, RAD50, TOP1, SOCS1, PAK3, PDGFRB, VHL, SF3B1, SMAD3, U2AF1, PBRM1, PALB2, RUNX1, PPP2R1A, VEGFA, TP53, POLD1, PIK3CB, PAX5, SYK, RAC1, SETD2, RARA, TSC1, SPOP, SPEN, CCN6, PTPN11, PTEN, SDHD, SMO, TBX3, RPTOR, NTRK3
